Gene lists read by software from the paper's tables and supplementary files (Rummagene). Names were converted to human gene symbols, whatever the organism studied; row order is not kept.

Genes (6): PSMB8, ERAP2, TAP2, TAP1, PSMB9, ERAP1
Column: DataSheet_1.docx-2-Gene
Caption: of 409 unrelated healthy Polish individuals (42 females and 367 males, for details see **Supplementary Table 1**)  Click here for additional data file

Paper: PMC8212834
